Paper: PMC6842548
Gene lists read by software from the paper's tables and supplementary files (Rummagene). Names were converted to human gene symbols, whatever the organism studied; row order is not kept.

Column: 12864_2019_Article_6140.nxml--Gene_symbol
Caption: top 25 genes that received the highest weight among all candidate aging genes (Table **8**)  The top 25 human candidate aging genesNAP1L4CCNI(CYC1)RPL3FZD5BRD2ATP8A2SRSF11BBIP1IL10FYCO1PSMB2NSFOAZ1ZFP36L1PCLOGAB2QKIZNF638RGS3XPO6ATP8B1ITM2CRBFOX1DLC1MVK
Genes (24): ATP8A2, ATP8B1, BBIP1, BRD2, DLC1, FYCO1, FZD5, GAB2, IL10, ITM2C, MVK, NAP1L4, NSF, OAZ1, PCLO, PSMB2, QKI, RBFOX1, RGS3, RPL3, SRSF11, XPO6, ZFP36L1, ZNF638
